Paper: PMC11660127
Source: Rummagene, which extracts columns of genes from supplementary tables. Genes are given as human symbols even where the study used another organism, and not in the table's order.

Column: jcav16p0331s1.pdf-2-CCDC26
Genes (6): WDR18, MYL2, STXBP6, OSBPL1A, NCLN, MXI1

Column: jcav16p0331s1.pdf-3-GENCODE_genes
Genes (18): ATF6, MAN1A2, CASQ1, OR10J1, PBX1, SLC22A15, BCL9, CDC14A, RGS5, SORT1, COL11A1, IFI16, CREB5, TNR, SNX27, TNFSF4, TMCO1, CIART
